Paper: PMC5741985
Gene lists read by software from the paper's tables and supplementary files (Rummagene). Names were converted to human gene symbols, whatever the organism studied; row order is not kept.

Column: ott-11-009.nxml--Gene
Caption: gene nodes, and 43 TF nodes. The nodes with higher degrees are shown in **Table 4**  Nodes with a higher degree in the regulatory networkARXDDB2KCNE4MBPHRSLC7A5TBC1D16BDNFPCDH17WNT5BSCARB1
Genes (11): ARX, BDNF, DDB2, HR, KCNE4, MBP, PCDH17, SCARB1, SLC7A5, TBC1D16, WNT5B
